Paper: PMC2212750
Source: Rummagene, which extracts columns of genes from supplementary tables. Genes are given as human symbols even where the study used another organism, and not in the table's order.

Column: 20041024.nxml--Unnamed_0
Caption: independently, and gene expression profiles were compared. The most important results are shown in **Table II**  Differential Gene Expression in CB CD34+ Cells Expressing STAT5A(1*6)HBZGYPAFOSBAQP3LIFHBA2HBA1GYPBMAOAPIM1ANK1TRAF4CISHHBG1HBE1LEPRRHAGRAC3XKCD36PDAP1SOS1VEGFFOSL2AIM1TRBCD44RAB27APECAM1TYROBPMPOMYCNCTSGELA2CEBPDIGHMCASP1CD48CXCR4BCL6CEBPA
Genes (9): CD14, CD33, CD34, CD36, CD38, FUT4, GYPA, PTPRC, TFRC

Column: 20041024.nxml--Gene_symbol
Genes (39): ANK1, AQP3, BCL6, CASP1, CD36, CD44, CD48, CEBPA, CEBPD, CISH, CTSG, CXCR4, ELANE, FOSB, FOSL2, GYPA, GYPB, HBA1, HBA2, HBE1, HBG1, HBZ, LEPR, LIF, MAOA, MPO, MYCN, PDAP1, PECAM1, PIM1, RAB27A, RAC3, RHAG, SOS1, TRAF4, TRB, TYROBP, VEGFA, XK
